Paper: PMC11393418
Gene lists read by software from the paper's tables and supplementary files (Rummagene). Names were converted to human gene symbols, whatever the organism studied; row order is not kept.

Column: 41598_2024_72415_MOESM2_ESM.xls-192_genes_hHSF1_and_cHSF1-Unnamed_7
Genes (183): ABI3BP, ABITRAM, ACADVL, ACAT1, ADAMTS13, ALOXE3, ANGPTL7, APEX2, ARHGEF18, ATP8A2, ATPAF1, BMP4, CACYBP, CADM1, CALB1, CAMK2N1, CD163L1, CD1C, CD24, CDK5R1, CDKL2, CEP15, CHRNB1, CHST10, CIART, CPNE4, CRABP2, CREBRF, CSTA, CTSK, CYFIP2, CYP20A1, DDT, DMKN, DNAJA1, DNAJC14, DPP4, DUSP10, DUSP8, EFHC1, EIF3E, EIF4E3, ELL, EPB41L4B, EPM2AIP1, ERBB3, FAHD2A, FAM107B, FAR2, FBRSL1, FBXO43, FCRLB, FLRT3, FOXA1, FOXC1, FOXRED2, G0S2, GCSAML, GFUS, GK, GOLM1, GPN3, GPR63, GRPR, HLTF, HSBP1L1, HSCB, HSP90AA1, HSPB1, HSPH1, IAH1, IDS, IGFBP3, JUP, KBTBD8, KCND1, KCNH1, KLF5, KLHL18, LCP1, LRIT2, LRP1B, MAFK, MANEAL, MCMDC2, MEIS1, MGAM, MKNK1, MLPH, MNMIP1, MOCS1, MRPL35, MTRF1, MYBL2, MYD88, MYO1D, MYOCD, NCKAP5, NEK9, NFE2L3, NID2, NLRP10, NPTX1, NTNG1, OSBPL10, PAGE5, PCBD1, PCDH7, PDE4D, PGBD2, PLA2G2D, PLEKHA7, PMEPA1, PNPLA4, PPID, PPP4R4, PRKAR2B, PSG1, PSG6, PSG7, RAI2, RDH13, RIMKLB, RIOX2, RPS6KA6, RPTN, RRP12, RTL3, RTL8B, SACK1E, SAMD12, SCN1A, SCN9A, SEMA5A, SERPINB5, SERTAD4, SGK1, SLC38A4, SLCO1B3, SRGAP1, SSBP2, ST3GAL5, ST3GAL6, ST6GALNAC5, STC1, STIP1, STK4, SUMF1, SUSD1, TAF12, TBC1D15, TBC1D8, TCEA3, TCF7, TES, TFAP2A, TLE4, TRIM14, TRIM29, TRMT2A, TSLIG1, TSPAN12, TSPYL2, TTPAL, UBALD2, UPF3B, VEGFC, VIP, VLDLR, WDR33, XK, ZDHHC21, ZFAND3, ZKSCAN7, ZNF239, ZNF365, ZNF367, ZNF410, ZNF415, ZNF426, ZNF705G, ZNF790, ZNRF4
